Source: Rummagene, which extracts columns of genes from supplementary tables. Genes are given as human symbols even where the study used another organism, and not in the table's order.

Genes (18): ACKR3, ASPM, DTL, NFKBIZ, IER3, AHRR, ATAD2, SELE, ITGA11, VIPR1, KCTD12, KIF15, CENPE, CDCA2, PCNA, TIPARP, KNL1, MME
Column: toxins-11-00454.nxml--Category
Caption: that were differentially expressed between KCl control and IS groups (p value < 0.05, **Table 1**)  Top 10 genes that were significantly up- or down-regulated in IS-treated HUVECs when compared to the KCl treated controlENSG00000138061VIPR1ITGA11KCTD12AHRRSELEIER3TIPARPACKR3NFKBIZENSG00000117724DTLKIF15CENPECASC5CDCA2ASPMATAD2MMEPCNA

Paper: PMC6723868
